Paper: PMC9740631
Gene lists read by software from the paper's tables and supplementary files (Rummagene). Names were converted to human gene symbols, whatever the organism studied; row order is not kept.

Column: ijms-23-15124.nxml--Acronym
Caption: genes in CCA are ARID1A, AXIN1, BAP1, EGFR, FGFRs, IDH1/2, KRAS, SMAD4, and TP53 (**Table 1**)  Genetic landscape of cholangiocarcinomaAPCARID1AAKT1AXIN1BAP1BRAFBRCA1BRCA2CDKN2A/BCTNNB1c-METEGFRFGFR2HER2IDH1/2KRASMEKNTRKPIK3CAROS1SMAD4TP53VEGF
Genes (19): ERBB2 SMAD4 AKT1 BRCA2 APC ROS1 MAP2K7 VEGFA ARID1A BRCA1 TP53 AXIN1 FGFR2 PIK3CA KRAS BRAF EGFR CTNNB1 BAP1
